Paper: PMC13628604
Source: Rummagene, which extracts columns of genes from supplementary tables. Genes are given as human symbols even where the study used another organism, and not in the table's order.

Column: v1.xml-1-gene_symbol
Genes (24): EDC4, CDC123, GNB5, CDC42, AAAS, HLA-A, BAG4, BAX, GET3, USP14, LGMN, TBC1D15, ARL6IP5, COPS2, PGAM1, DBNL, EXOSC7, MYO5A, NCLN, SPTBN1, DDX20, RPTOR, EPS15L1, KLC1

Column: v1.xml-2-gene_symbol
Genes (25): FBXL6, GPR158, FBLN1, RITA1, MVB12B, SLCO3A1, TYSND1, CIMAP1D, GNB5, CDK8, SLC8A1, ETNK1, TXNDC15, BAHCC1, APBB1IP, FBLL1, SLC31A1, MRPS11, LHFPL2, BLOC1S4, LPIN3, SPCS1, CCDC8, CARD10, MT-CYB

Column: ao6c05064_si_001.xlsx-Table_S7_DIA_Enriched_Pathways-Unnamed_4
Genes (19): SPCS1, ETNK1, CARD10, GPR158, SLC31A1, LPIN3, TYSND1, CCDC8, SLC8A1, APBB1IP, FBLN1, MVB12B, MRPS11, GNB5, BLOC1S4, LHFPL2, MT-CYB, CDK8, SLCO3A1
